Paper: PMC11271408
Source: Rummagene, which extracts columns of genes from supplementary tables. Genes are given as human symbols even where the study used another organism, and not in the table's order.

Column: 41388_2024_3085_MOESM1_ESM.docx-2-Antibodies
Genes (9): ALKBH5, FTO, IGF2BP1, IGF2BP2, IGF2BP3, KLF4, METTL3, STAT5A, YTHDF2

Column: 41388_2024_3085_MOESM1_ESM.docx-3-Name
Genes (16): CEBPG, EMP1, FOS, GAPDH, IGF2BP1, IGF2BP2, IGF2BP3, KLF4, METTL3, MXD1, NUDCD1, STAT5A, STMN1, TNFRSF9, VCAN, YTHDF2
